Paper: PMC11832006
Gene lists read by software from the paper's tables and supplementary files (Rummagene). Names were converted to human gene symbols, whatever the organism studied; row order is not kept.

Column: main.nxml-Table_1-Gene
Genes (42): CXXC4, JAG1, TEAD4, NODAL, FZD2, NOS1, SMO, TEAD3, CALM1, TEAD1, CAMK2G, FZD7, CAMK2A, DVL2, TGFB1, LRP1B, LRP5, CLOCK, WWTR1, SMAD5, BMP4, GPR161, TEAD2, NOTCH1, TGFBR2, SMAD7, RYK, PRKAG1, TGFBR1, DLK2, ROR2, DLL4, NOTCH2, SMAD1, BMP2, LEFTY2, PTCH1, DKK2, INHBB, PER1, DLL3, GDF5

Column: main.nxml-Table_2-Gene
Genes (25): S1PR3, PTAFR, TBXA2R, LPAR5, PTGER4, F2RL2, GALR1, GPR174, ADORA3, S1PR2, LPAR2, MC1R, OXTR, S1PR4, HRH1, LPAR6, GPR34, F2RL3, F2R, GPR132, GPR84, PTGIR, LTB4R, CYSLTR1, P2RY1

Column: mmc1.xlsx-Лист1-Gene_symbol; mmc5.xlsx-Лист1-Gene_symbol
Genes (451): MYB, IL13RA1, ICAM1, CARD9, PRKAR1B, KMT2A, NFKB2, TOLLIP, MAP3K8, PPP1R1A, RYK, EIF3F, CSF3R, ARHGAP26, PARD6B, HSPA2, S1PR4, POGLUT1, TLR4, EFNB1, NTRK1, PDGFC, ADAM17, MAP3K14, ADAM9, GALR1, CXXC4, MAML2, NODAL, ITGB8, PDGFD, ARHGAP23, LAMC3, HLA-DQA2, LPAR6, CARD16, PKN1, SEM1, MALT1, VEGFA, CALM1, MERTK, GSK3A, STAT1, FNTA, RHOA, HLA-DPA1, RHOC, IL1RAP, FZD7, AKAP13, IGF2, ARHGAP44, ISG15, PTAFR, HLA-E, PTGER4, MDM2, ELF1, GPC3, STAT5A, DUSP26, MMP14, HLA-DMA, SPI1, ANXA2, PLAU, RRAS2, PDGFRB, PBK, DLL4, VDR, FURIN, ITGB1, BTRC, ATF3, ITGB2, EGFR, DDR1, TEAD3, COL1A1, PTCH1, IL7, PKIA, IRF8, BCL10, AREG, SATB1, RNF135, KDR, TRAF7, COL6A1, DNMBP, TNFSF14, FOXM1, SREBF2, TNC, POFUT1, EPS15, EDNRA, GNA12, TGFB1, NOD1, UBE2O, ARAF, HLA-DRB5, TXN, NDP, BUB1, HMGN1, EPS15L1, TIMELESS, NRAS, COL6A2, JUNB, RNF146, DTX4, IL12A, IFNGR2, VEGFC, ULK2, FERMT3, FCGR3A, LFNG, YWHAG, IFNLR1, CEBPD, MYRIP, RSF1, PPP4C, LTB4R, MAP2K3, KPNA2, AKT1, ABR, ADAM12, MAVS, ARHGAP5, LEFTY2, PIK3AP1, ARHGEF19, IL12RB1, PRKAG1, TEAD1, MFAP2, EID2, BNIP2, SIX1, IBSP, HLA-B, EDNRB, CLOCK, ARHGAP21, MAP3K6, HLA-DOA, COL4A2, ARHGEF6, PER1, LAMB2, CCL5, IL21R, COL3A1, REST, ECT2, FAM13A, PLK1, TLR2, PAX3, MAF, FZD2, NEDD4L, GADD45B, CTSL, HRH1, CSF2RA, PPP1CC, HOXB7, NF1, NCOA2, NKRF, TNFRSF1A, E2F1, IL15, FAS, ACTN1, TYROBP, S1PR3, ACTL6A, AHR, LAMA4, MMP9, BAG4, APH1A, HSPA1B, GATA3, SRGAP3, ARHGDIG, ATAD2, PPP2R2C, PTPRB, GPR34, TGFBR1, HGF, TBXA2R, TRIP6, CDK4, EFNA2, MAPKAP1, PTPRD, SMARCC1, F2R, RIPK2, HIF1A, RAN, PPP2R5B, TYK2, DLL3, IL15RA, PABPC1, RUNX2, DVL2, MAP4K1, C3, ITGB4, VCAM1, KSR2, MAP3K20, MAPKAPK3, MAP1B, IGFBP3, ERG, HYAL2, AR, RELB, SMAD7, LTBP1, F2RL3, ARHGAP35, IQGAP1, PRKN, PTCRA, IL2RB, LPAR2, AAK1, P2RY1, TGFBR2, TAB2, COL4A1, DDIT3, LTB, JAG1, CCR5, HLA-DMB, HLA-DQA1, WWTR1, F2RL1, MUC1, IL23A, STARD13, CD4, DUSP6, SGK2, TNFRSF14, HLA-DOB, HLA-A, CCL2, CAMK2A, ETS1, MFAP5, PSENEN, THBS3, PPP3R1, CHN1, SMAD1, ETV4, RIGI, OSMR, PDGFA, IL2RA, EFNA4, RICTOR, GPR183, CD28, SMAD5, DKK2, RAF1, DLK2, RBP1, ANGPT1, MAP3K1, NEDD9, NFATC2, IL7R, COL4A6, RBBP8, IKBKE, PRKD1, CD40, IRF2, TRIM25, GNAI2, MFNG, EGF, NIN, LAMA5, GPR132, TEAD2, GPR161, VEGFB, MYO9A, PDIA3, BMP4, TIPIN, NPNT, OXTR, NOS1, ZAP70, CARD6, LCK, EZH2, SNCB, NOTCH2, IL4R, WAS, RASGRP4, CASP8, PTGIR, FRS3, TEAD4, CSF2RB, XXYLT1, PTPN21, PTPRR, HLA-DPB1, PAXIP1, JUN, RHOH, CYSLTR1, CEBPA, TANK, SHC1, CDH15, ITGB5, PINK1, LRP1B, CASP2, ANGPT2, IL10RA, PPM1L, ROR2, GDF5, ADORA3, CDC42, FPR1, ROCK1, IL2RG, ACVRL1, CCNA1, YWHAH, VAV1, HMGA1, HMGA2, FES, NOTCH1, CSF1, COL2A1, SPRY1, IL1R1, KNL1, PTPRK, MTBP, E2F2, F2RL2, ZBTB7A, RELA, FERMT2, HGFAC, DUSP1, RRAS, NOD2, GSTP1, SMARCD1, ZNRF3, FLT4, CD82, HLA-F, IFIH1, CRLF1, MC1R, FOSL2, SMO, CAMK2G, HLA-DQB1, TNFRSF1B, ATF1, CYLD, BTF3, ZBP1, GPR84, STRADB, TNFSF13B, NFKB1, DDR2, SMARCB1, CCND2, INHBB, SP3, GPR174, CD74, GNA13, DUSP7, TFDP1, HSPG2, CAV1, SPRY2, HCK, LRP5, PGF, MAD2L1, CIITA, MYC, FKBP1A, LYN, KLK6, NLK, TF, FGR, RACK1, DOT1L, TMED10, TNFRSF13C, LPAR5, BRCA2, NGFR, HSPB1, S1PR2, IL20RB, BMP2, CEBPB, IRF1, CCNG1, CD3E, STAT3, PLAT, PDP1, LTBR, EPHA5, MMP2, CXCR4, HLA-C, PROS1

Column: mmc3.xlsx-Лист1-Gene_symbol
Genes (264): NKRF, MERTK, MFAP5, FKBP1A, LFNG, ARHGAP35, SMARCC1, TXN, ROCK1, COL4A6, ACVRL1, RRAS, PLAT, NFKB2, ARHGAP5, HIF1A, MAP3K8, NLK, JUN, POGLUT1, YWHAG, ADAM9, PDIA3, EZH2, NDP, ITGB5, PGF, S1PR4, DDR2, FOSL2, HMGA1, PTPRK, EPHA5, P2RY1, WWTR1, PPP1R1A, CAMK2A, RELB, DDR1, EGFR, SPI1, PAX3, MYB, ARHGAP26, WAS, RHOC, S1PR2, FLT4, PPP2R5B, GNA13, FERMT3, AR, ANXA2, LRP5, APH1A, ITGB2, PDP1, ICAM1, CAMK2G, MMP14, ZNRF3, TGFBR1, HRH1, CCNG1, PLK1, KDR, MAP4K1, STAT5A, RAF1, RSF1, MAP2K3, PER1, GDF5, PKN1, ATAD2, MAP3K14, FURIN, FRS3, EFNA4, SHC1, PDGFC, EGF, PINK1, TBXA2R, PDGFD, DLK2, NTRK1, ETS1, TEAD1, ARHGAP23, GNA12, MAF, CEBPB, VCAM1, LRP1B, COL2A1, ANGPT2, MFAP2, RUNX2, TEAD2, TEAD4, VEGFA, RACK1, STAT3, GPR174, MAPKAP1, EPS15, NGFR, PLAU, DKK2, BMP4, TAB2, BRCA2, COL6A2, JUNB, COL1A1, FZD7, ADAM12, LAMB2, FERMT2, PTPRD, ANGPT1, NCOA2, PDGFRB, RRAS2, VEGFC, PPP1CC, RAN, DNMBP, NOS1, PTPRR, DLL4, FNTA, CALM1, FAS, HSPB1, AREG, F2RL3, STARD13, RELA, S1PR3, XXYLT1, SMAD1, IGFBP3, NEDD4L, JAG1, NFATC2, STAT1, EIF3F, SEM1, F2RL2, MAP3K1, LTB4R, NF1, E2F2, COL6A1, ARHGDIG, TGFB1, TGFBR2, LAMA4, DLL3, NOTCH2, F2R, CYLD, BMP2, PRKD1, SMARCB1, RHOA, MMP2, VAV1, PSENEN, E2F1, NOTCH1, CTSL, GPC3, PPP3R1, KNL1, MAP3K20, ARAF, IQGAP1, IKBKE, IGF2, LAMC3, EDNRA, ATF1, PRKN, ITGB8, AHR, MYO9A, KMT2A, CDK4, LPAR6, HGF, COL3A1, RICTOR, AKT1, HSPA1B, CCND2, TF, GSTP1, RBP1, VDR, TEAD3, VEGFB, EFNA2, MTBP, CAV1, ITGB1, MDM2, PDGFA, ITGB4, MFNG, AKAP13, CDC42, DVL2, NPNT, LAMA5, TRIP6, CCNA1, BUB1, TFDP1, ADAM17, MUC1, PPP4C, ARHGEF6, DOT1L, BTRC, FOXM1, ARHGAP21, COL4A2, MMP9, TYK2, CEBPA, NFKB1, CASP2, CASP8, MYRIP, PARD6B, ARHGEF19, ROR2, YWHAH, MAPKAPK3, HGFAC, ECT2, POFUT1, LPAR2, ATF3, SIX1, PTPRB, HSPG2, MAML2, BNIP2, GSK3A, MYC, PKIA, KSR2, SMAD7, FZD2, LTBP1, COL4A1, TNC, RYK, LPAR5, NRAS

Column: mmc4.xlsx-Лист1-Gene_symbol
Genes (42): MAF, SPI1, AHR, CEBPD, SREBF2, STAT3, PAX3, NFATC2, CLOCK, ELF1, ETS1, REST, CEBPA, DDIT3, HMGA1, MYB, HIF1A, SMAD7, NOTCH1, FOSL2, JUNB, MYC, HMGA2, RUNX2, NFKB2, SMAD1, NFKB1, JUN, ERG, VDR, SATB1, ZBTB7A, ETV4, RELB, STAT1, CEBPB, E2F1, E2F2, STAT5A, TFDP1, FOXM1, RELA
